Paper: PMC7333371 (part 2 of 3)
Gene lists read by software from the paper's tables and supplementary files (Rummagene). Names were converted to human gene symbols, whatever the organism studied; row order is not kept.

Column: 13059_2020_1990_MOESM1_ESM.xlsx-Table_S36-Unnamed_3
Caption: the CellAge genes (p < 0.05, Fisher’s exact test with BH correction) (Additional file **1**)  Excel file containing Supplementary Tables S1-S48
Genes (455): ABCB4 ABRAXAS2 ACCSL ACTL8 ADAD1 ADAT1 ADD3 AGK AKAP1 AKIRIN2 AKTIP ALKBH1 ALKBH5 ANAPC10 ANXA7 ARHGAP18 ARL13B ARMC1 ARMC2 ARMC8 ASF1A AURKA AURKC B3GNT2 BARD1 BCL2L10 BMP6 BOD1 BTBD10 BTG4 C1orf210 C1orf226 C2orf15 C5orf34 C6orf52 CAMLG CARMIL1 CCDC146 CCDC148 CCDC15 CCDC25 CCDC27 CCDC6 CCDC73 CCDC77 CCNA2 CCNB1 CCNB2 CCNB3 CCNI CCNO CCNP CCNYL1 CCT8 CCZ1 CCZ1B CDC20 CDCA2 CDCA8 CDK2AP2 CDK7 CENPA CENPP CENPS CEP78 CEP85 CFAP58 CFAP92 CFAP96 CHAF1A CHEK1 CIRSR CKS1B CLEC10A CLEC4C CLMB CLOCK CNBD1 CNNM2 CNOT11 CNOT6L CNOT7 CNRIP1 COMMD6 COPS8 CPEB1 CRLS1 CRPPA CRY1 CUL1 CUL5 DAAM1 DAW1 DAZL DCAF5 DCAF7 DCDC2 DCLRE1A DCUN1D5 DDX10 DDX43 DDX59 DEPDC7 DLGAP5 DMRTB1 DNAH10 DNAH11 DNAH3 DNAI7 DNAJA1 DNMT1 DOP1A DPPA3 DPPA5 DPY30 DRC11 DTL DUSP19 EBAG9 EBLN1 EDAR EFCAB10 EIF2A EIF4E1B EIF4ENIF1 EMC8 EMX1 EPSTI1 ERI1 ESCO2 ESRP1 ETFA EXO5 EXOSC3 EXOSC7 EZHIP FAM13A FAM149A FAM220A FAM222B FAM228A FBLN7 FBXO27 FBXO43 FBXW12 FER FEZ2 FGF14 FIGLA FIGNL1 GAB1 GABRR3 GCH1 GDAP1 GDF9 GEMIN5 GGACT GNA14 GNAT2 GNPDA2 GPR143 GPR37 GPR39 GRB7 GRTP1 GTF2A1L GTF2B GTSF1 GYG1 H1-1 H1-8 HAP1 HDAC9 HENMT1 HERC6 HHLA2 HINT1 HJURP HMGXB4 HOXA7 HPF1 HPSE2 HSF2BP HYLS1 IAH1 IER3IP1 IFT25 IFTAP IL23R IL4 ING3 INTS8 IPO8 IQUB IRGM ITGAE ITGB3BP IWS1 JARID2 KATNA1 KCNK9 KCTD5 KDM1B KIF2C KLHL18 KLHL26 KLHL7 KMT2C KPNA7 LCMT1 LDHAL6A LHX8 LIMA1 LINGO2 LMBRD1 LPCAT4 LRRC17 LRRC42 LRRC8B LRRTM4 MAD2L1 MAEL MAGOH MAP2K1 MAP3K7CL MBD4 MED20 MED21 MEI4 MELK METTL9 MINDY4B MIS18A MISO1 MIXL1 MMAA MRPL44 MSH3 MSRA MTERF3 MTF2 MTMR3 MYLIP NAA11 NAA35 NANOS1 NCAPH NEK1 NEK2 NLRP11 NLRP13 NLRP2 NLRP4 NLRP5 NLRP8 NLRP9 NPAT NPC1 NPM2 NR2E1 NR3C2 NSG1 NSMCE2 NSMCE4A NUP133 NUP35 NUP37 OFD1 OGFOD1 OOEP OOSP2 OR1E2 OR8G5 ORC5 OSBPL10 OTUD3 OTX2 PABIR1 PABPN1L PAIP1 PARL PARP16 PATL2 PAXIP1 PCBP1 PCDH11X PCDH15 PCGF1 PCID2 PCNA PCP4L1 PDE6C PDE8B PHEX PHF13 PIAS1 PIGU PIWIL3 PLEK2 PLS1 PNLDC1 POLB POLR2J POLR2M PPFIA1 PPHLN1 PPP1R3D PPP4R4 PRDM10 PRELID2 PROSER1 PRR15 PSMA5 PSMG1 PTTG1 PWP1 RADIL RBBP7 RBMX2 REC114 REV1 REXO2 RGS2 RIIAD1 RIMKLA RIOK2 RMC1 RNF111 RNF114 RNF122 RNF34 RNF38 RPA1 RPL26L1 RSPO2 RTN4IP1 RTP1 RTRAF RTTN SAMTOR SASS6 SAXO1 SDCCAG8 SEC22A SENP8 SF3A3 SF3B6 SGO1 SH2D4A SIN3A SKOR1 SKP2 SLBP SLC35A1 SLC35G1 SLC38A8 SLC3A1 SLC4A7 SLC5A11 SLC6A5 SLU7 SNX14 SOHLH2 SPATA2 SPDL1 SPDYC STAG3 STIL STRAP STX6 STX8 SUGCT SUMO1 SUPT3H SUSD3 SVOPL SYCP2 SYCP2L SYTL3 TACC3 TAF3 TAFA4 TAMM41 TAX1BP1 TBPL1 TCL1A TDP1 TDRD1 TDRD6 TECTA TENT4A TFAP2D THYN1 TIAM1 TIFA TLE6 TLE7 TMEM14B TMEM163 TMEM60 TMEM74 TOM1L1 TPK1 TRAFD1 TRIM6 TRMT44 TROAP TSG101 TTC5 TUBA4B TUBAL3 TUBG2 TULP3 TXNDC17 UBE2D3 UBE2Q2 UBE2T UCMA UHRF2 UNC13C UNG UNKL USP1 USP2 WDFY1 WEE2 WWOX YARS2 YEATS4 YPEL1 YPEL5 ZAR1 ZAR1L ZBTB49 ZC2HC1B ZCCHC17 ZFAND2A ZFPM2 ZNF155 ZNF200 ZNF215 ZNF222 ZNF280C ZNF285 ZNF419 ZNF461 ZNF571 ZNF677 ZNF77 ZNF799 ZP1 ZP2 ZP3 ZP4 ZSWIM3

Column: 13059_2020_1990_MOESM1_ESM.xlsx-Table_S36-Unnamed_4
Caption: the CellAge genes (p < 0.05, Fisher’s exact test with BH correction) (Additional file **1**)  Excel file containing Supplementary Tables S1-S48
Genes (81): A1CF AGT AGXT AMBP AMDHD1 ANG AOX1 APOA5 APOC2 APOF APOH ARG1 ASGR1 ASGR2 C2 C2orf72 C3 C4BPA C4BPB C5 C6 C8A C8B C8G C9 CFHR1 CFHR4 CFHR5 CFI CPB2 CPN1 CPN2 CREB3L3 CRP CYP2B6 CYP2C8 CYP2C9 CYP2E1 CYP8B1 F2 F9 FCN2 FGA FGB FGG FGL1 G6PC1 GC HAMP HGD HP HPX ITIH3 ITIH4 LBP LRG1 MASP2 MAT1A MBL2 OIT3 ORM1 ORM2 PON3 SAA2 SAA4 SERPINA1 SERPINA10 SERPINA11 SERPINA3 SERPINA7 SERPINC1 SERPINF2 SERPING1 SLC13A5 SLC25A47 TAT TDO2 TM4SF5 TMEM176A UGT2B4 VTN

Column: 13059_2020_1990_MOESM1_ESM.xlsx-Table_S36-Unnamed_5
Caption: the CellAge genes (p < 0.05, Fisher’s exact test with BH correction) (Additional file **1**)  Excel file containing Supplementary Tables S1-S48
Genes (54): ARFGEF2 ARHGAP8 ARHGEF26 ASXL1 BICD1 CCDC66 CEP41 CFDP1 CSNK1G1 CSPP1 CWF19L1 CYP4F11 DBF4B DEPDC5 DUSP22 EML6 FAM168B FBXL2 FDPS FIZ1 GRK7 IL5 KDM2B LEPR MAPKAPK5 MARS1 MYRFL NAT10 NDUFA10 NDUFAF5 PLAC8L1 RASAL2 RBM33 SAYSD1 SCAI SEC61A2 SLC33A1 SLC35E1 SLCO6A1 SMARCC2 SMN1 SMNDC1 STX17 TAS2R4 TBCCD1 TDRD3 TLK2 TNIP2 USP6NL WDR27 XRCC1 ZBTB35 ZNF320 ZNF407

Column: 13059_2020_1990_MOESM1_ESM.xlsx-Table_S36-Unnamed_6
Caption: the CellAge genes (p < 0.05, Fisher’s exact test with BH correction) (Additional file **1**)  Excel file containing Supplementary Tables S1-S48
Genes (151): ABCD4 ABRAXAS1 ACAD8 AFG2A AKAP12 AP3S2 ARHGEF5 ARIH2 ASB1 BLOC1S6 BLTP3B BSCL2 C5orf22 CAMK2G CASC3 CCAR1 CDIPT CENATAC CEP135 CERS5 CHAF1B CHD4 CKMT1A CLCN6 CPSF7 CRKL CUL9 CXXC1 DDX54 DENND4B DLAT DNASE2B DNHD1 DPY19L3 DYNLL2 EED EIF5A2 ELOVL6 EPB41L1 ESF1 ETV3 FAM120AOS FANCM FBXL20 FBXO28 FNBP4 FOXC1 GID8 GMCL1 HARS1 HASPIN HOXC6 ICE1 ING5 KATNAL1 KIAA0319 KIF27 LPCAT1 LRRC45 LRRC70 MBTPS1 METTL24 MGST2 MIER3 MMS22L MND1 MRPL35 MTCL1 MTX1 MTX3 NAA40 NDUFV2 NEDD1 NEU3 NFAT5 NFXL1 NKRF NME6 NOP9 NSL1 NVL OR51M1 OR51Q1 OR52D1 OSBPL3 OSGEPL1 PACRGL PANX1 PARP2 PASK PHLDB2 PHLPP2 PIK3C2B PLA2G2F POLG2 POLR3A PPP3CC PSMD3 PTPN11 PTPRB PXYLP1 RAD51B RBFA SCAPER SCO1 SDR42E1 SEMA6C SH2B2 SHPRH SIRT5 SLC5A6 SLC68A1 SMARCC1 SMG5 SMG6 SPC24 STK3 STK39 SUPV3L1 TATDN2 TERF2 TET3 TIMM21 TLCD5 TMEM87A TMTC4 TONSL TPD52L2 TSEN2 TSLIG1 UBE2V1 UBE4B UBXN4 UNC50 UPF2 URB2 UTP14A UTP4 WDR12 WDR19 WDR83 ZDHHC21 ZMYM5 ZNF142 ZNF24 ZNF326 ZNF445 ZNF519 ZNF592 ZNF74 ZNG1A

Column: 13059_2020_1990_MOESM1_ESM.xlsx-Table_S36-Unnamed_7
Caption: the CellAge genes (p < 0.05, Fisher’s exact test with BH correction) (Additional file **1**)  Excel file containing Supplementary Tables S1-S48
Genes (65): ACMSD ACSM2A ACSM2B AGMAT AGXT2 ALDH6A1 ALDOB AQP2 ATP6V1G3 BBOX1 BHMT BHMT2 BKGD CALB1 CDH16 CLCNKB CLTRN CTXN3 CUBN CYS1 DDC DMGDH FCAMR FMO1 GATM GLYAT GPX3 KCNJ1 KLHDC7A MIOX NAT8 NOX4 OGDHL PCK1 PDZK1 PDZK1IP1 PEPD PRODH2 PTH1R RBP5 SLC12A3 SLC13A1 SLC13A3 SLC16A12 SLC16A4 SLC17A1 SLC22A12 SLC22A2 SLC22A6 SLC22A8 SLC34A1 SLC36A2 SLC5A12 SLC5A2 SLC7A13 SMIM32 TINAG TMEM174 TMEM213 TMEM52B TMEM72 UGT2B7 UMOD UPP2 WDR72

Column: 13059_2020_1990_MOESM1_ESM.xlsx-Table_S36-Unnamed_8
Caption: the CellAge genes (p < 0.05, Fisher’s exact test with BH correction) (Additional file **1**)  Excel file containing Supplementary Tables S1-S48
Genes (116): ACADVL ACAP3 ADCK5 ANAPC2 ANO8 AP1G2 AP5Z1 APBB3 ARFGAP1 ARFRP1 ATG4B BRAT1 BRICD5 C1orf159 CAPN10 CCDC78 CCNL2 CDK10 CENPT CFAP410 CIAO3 CLASRP COQ4 D2HGDH DUS1L E4F1 EME2 EML3 FAAP100 FAM193B FAM3A FASTK FBXL6 FBXL8 FCSK FHIP2B GGA1 GLI4 HAGHL HDAC10 HEXD HGS IDUA INO80B INTS11 IRF3 KAT2A KLHL17 LIME1 LRRC14 LRSAM1 LZTR1 MAN2C1 MAPK8IP3 MIB2 MICALL2 MTA1 MTG1 MUS81 MZF1 NADSYN1 NDOR1 NEURL4 NPDC1 PAXX PCED1A PHKG2 PIDD1 PNKP PPP1R12C PPP1R16A QTRT1 RAB24 RAD9A REX1BD RFNG RGL2 RHOT2 RXRB SDR39U1 SELENOO SGSM2 SGSM3 SH2B1 SH3GLB2 SIN3B SKIC2 SNRNP70 SPG7 SPPL2B STK11IP STK25 TAF1C TAF6L TAFAZZIN TAOK2 TELO2 TEPSIN TMEM175 TMEM259 TP53I13 TRPT1 TSC2 TUBGCP6 UCKL1 ULK3 VPS16 WDR13 WDR6 WDR90 YJU2B ZDHHC8 ZFTRAF1 ZGPAT ZNF692 ZSWIM8

Column: 13059_2020_1990_MOESM1_ESM.xlsx-Table_S36-Unnamed_9
Caption: the CellAge genes (p < 0.05, Fisher’s exact test with BH correction) (Additional file **1**)  Excel file containing Supplementary Tables S1-S48
Genes (153): ACADS ACOT7 ADISSP AKR1A1 ALG3 ALKBH7 ANAPC7 AP3D1 AR ARMC6 ATAD3A ATP5ME ATP6V0E2 B4GALT2 C12orf57 C17orf67 C19orf73 C1orf35 CAPNS1 CCDC28B CCDC85B CCT3 CCT4 CCT6A CCT7 CDK4 CEP104 CHCHD10 CPNE1 CSAG1 CTU1 CWF19L2 DEAF1 DHRS7B DNAJC30 DNASE2 ECHS1 EEF1G EIF2B4 EIF4E2 EPN3 ERI3 FAAH FAM174C FARSA FIBP FKBP2 FNDC10 FOXRED2 GATD3 GCHFR GFER GPER1 GPR137 GPS1 GRIPAP1 HAX1 HINT2 HSD17B8 HSPBP1 ISOC2 LDOC1 LMAN2 LRRC26 MCRIP2 MESD METRN MGMT MIEN1 MLF2 MMAB MNS1 MPDU1 MPND MRGBP MRPL12 MRPL28 MRPL4 MRPS2 MRPS34 NCBP2AS2 NCLN NDUFS8 NEIL2 NENF NFIX NMRAL1 NMT1 NOSIP NUBP2 NUDT16L1 NUPR1 NXPH4 OPRK1 PAGE1 PEMT PEX16 PFDN6 PHGDH PIGS PIK3R2 POLD2 POLD4 PPDPF PRPF19 PSMD14 PTGES2 PUF60 PURA PYCR3 RAN RBM42 RDH11 RECQL4 REEP6 RILP RNASEH2A RNF187 RPS19BP1 RPUSD1 RUVBL1 RUVBL2 SCAMP3 SELENBP1 SGTA SHARPIN SIL1 SLC25A10 SLC52A2 SMDT1 SMPD1 SNRNP48 SNRPB SRP72 STK16 SUMF1 SYNE4 TCP1 TCTA THOC2 TIMM29 TIMM8B TM7SF2 TMCO4 TMEM141 TMEM238 TYW2 UNC45A VPS18 VPS25 VPS37C WDR18 ZNF444

Column: 13059_2020_1990_MOESM1_ESM.xlsx-Table_S36-Unnamed_10
Caption: the CellAge genes (p < 0.05, Fisher’s exact test with BH correction) (Additional file **1**)  Excel file containing Supplementary Tables S1-S48
Genes (16): CYP11A1 DHCR24 FDX1 GNRHR GRAMD1B GSTA4 HMGCR INHA LDLR MC2R MSMO1 PAPSS2 SCAP SCARB1 STAR SULT2A1

Column: 13059_2020_1990_MOESM1_ESM.xlsx-Table_S36-Unnamed_11
Caption: the CellAge genes (p < 0.05, Fisher’s exact test with BH correction) (Additional file **1**)  Excel file containing Supplementary Tables S1-S48
Genes (51): AKAP8 ALPG AMD1 ARGFX ATG5 BECN2 BIK BRDT CCNE1 DPRX DUSP12 DUXA FBXL12 GIP GPATCH3 GTF2A2 ING2 KLF17 MED6 MFSD2A NANOGNB PFDN1 RFK RNF168 SERTAD1 SERTAD3 SIAH1 SNAI1 SNAPC2 SOX15 TAF13 TAS1R1 TCF24 TOR1B TPRX1 TRIM60 TRIM61 TRIM75 UBE2C UQCC4 WDR47 YPEL2 YRDC ZIM3 ZNF280A ZNF394 ZNF597 ZNF679 ZNF716 ZSCAN4 ZSCAN5B

Column: 13059_2020_1990_MOESM1_ESM.xlsx-Table_S36-Unnamed_12
Caption: the CellAge genes (p < 0.05, Fisher’s exact test with BH correction) (Additional file **1**)  Excel file containing Supplementary Tables S1-S48
Genes (134): ABL2 ACBD3 ANKRD13C AP1S1 AP3S1 APEX1 API5 ARF1 ARF3 ARFIP1 ARPIN ARRB1 ATG4A ATMIN BET1 BPTF BTBD9 CAAP1 CAMKMT CBX1 CCDC117 CETN3 CHDH CHUK CPSF2 CREB1 CREG1 CSNK2A3 DDX18 DDX31 DENND2C DHODH DIS3 DYRK3 ENTR1 ERH ERVMER34-1 ETV6 FAM241B FKBP4 GLCE GNAI1 GPANK1 GSR GTF2F1 HAUS3 HSP90AB1 HYPK KANSL1 KIF18A LANCL2 LIMK1 LIN54 LRIG2 MARK2 MCM8 MCM9 MED13L MRPL19 MRPL50 MRPL58 MRPS25 MYH15 NAA15 NAA50 NCBP1 NCOA5 NDUFV3 NOLC1 NOM1 NRF1 NUP62 PAPOLA PARN PDCD10 PDP1 PHB1 PLEKHJ1 PLK1 POLR1A POLR3K PPP4C PRCP PROCR PSEN1 PSMC3 PSMD12 PSMG3 PTRH2 QSER1 QTRT2 RACGAP1 RBM26 RBM6 RFLNB RMI2 ROCK2 RYBP SBDS SCYL2 SEC24B SEM1 SENP6 SF3A1 SIRT7 SLTM SMAD5 SMS SNU13 SP1 SPIRE1 SSRP1 STAM STX18 TAF9B TARDBP TBCD TCF25 TERF2IP TEX2 TIPE1 TMEM232 TSLIG2 TSLIG3B TUBD1 TWNK UBA5 VBP1 VEZF1 VPS26A WIPF2 ZFY ZNF462 ZNF555

Column: 13059_2020_1990_MOESM1_ESM.xlsx-Table_S36-Unnamed_13
Caption: the CellAge genes (p < 0.05, Fisher’s exact test with BH correction) (Additional file **1**)  Excel file containing Supplementary Tables S1-S48
Genes (108): ABCE1 ACAD11 ATP5F1C ATP5MF ATP5MJ ATP5PO BIRC5 BUB3 C19orf81 C1orf122 C1orf53 CCT2 CDC123 CENPM CENPW CFAP298 COA3 COA6 COCH COQ3 COX16 COX6B1 COX6C COX7A2 COX7B COX7C COXFA4 DAD1 DTYMK EDARADD EEF1E1 EID2 ESD EXOSC5 FAM162A HSBP1 IDH3B KRTCAP2 LDHB LSM3 LSM5 LYSET MAGOHB MCTS1 MDH1 MECR MRPL11 MRPL13 MRPL21 MRPL22 MRPL42 MRPL52 MRPS15 MRPS33 MTHFS NBDY NDUFA11 NDUFA12 NDUFA2 NDUFA7 NDUFAF8 NDUFB2 NDUFB3 NDUFB6 NDUFC1 NDUFC2 NEDD8 NME1 POLE4 POLR2G POMP PRDX3 PSENEN PSMA2 PSMA3 PSMA4 PSMB1 PSMB5 PSMC5 PSMG2 PYURF RBX1 RPL38 RPL39 RPL9 RPS16 RPS23 RWDD1 SARS2 SENP3 SF3B5 SFXN4 SKIC8 SLC35A4 SLIRP SLX9 SNF8 SOD1 SSBP1 SSR4 TMEM160 TXN UBE2V2 UFC1 UQCR10 UQCR11 UQCRH UQCRQ

Column: 13059_2020_1990_MOESM1_ESM.xlsx-Table_S36-Unnamed_14
Caption: the CellAge genes (p < 0.05, Fisher’s exact test with BH correction) (Additional file **1**)  Excel file containing Supplementary Tables S1-S48
Genes (70): ALAS2 ANK1 ARL4A ARRDC2 ATG9A ATOSB BCL2L1 CCNDBP1 CDC34 CNPPD1 CPEB4 DMTN E2F2 EIF2AK1 EPB42 ERMAP FAM117A FAXDC2 FBXO30 FECH FHDC1 GCLC GLRX5 GMPR HBG1 HBG2 HBQ1 HECTD4 HMBS HPS1 IBA57 IFIT1B KLF1 KLF3 LPIN2 MAP2K3 MIMS2 MOB1B MPP1 NARF NFE2 NUDT4B OR2W3 OSBP2 PHOSPHO1 PIM1 RANBP10 RAPGEF2 RBM38 RIPOR3 RNF10 SIAH2 SLC22A4 SLC25A37 SLC25A39 SLC2A1 SLC4A1 SLFN14 STK11 TAL1 TBC1D22B TBCEL TMCC2 TSPO2 UBAP1 UBE2H UBXN6 WDR26 XPO7 YPEL4

Column: 13059_2020_1990_MOESM1_ESM.xlsx-Table_S36-Unnamed_15
Caption: the CellAge genes (p < 0.05, Fisher’s exact test with BH correction) (Additional file **1**)  Excel file containing Supplementary Tables S1-S48
Genes (444): ABI3 ABTB1 ACAP1 ACAP2 ADAM8 ADGRE2 ADGRE3 ADGRE5 ADGRG3 ADPRH AGO4 AICDA AKAP13 AKNA ALOX5 ALPK1 ALPL ANGPTL6 ANKRD44 AOAH AP5B1 APAF1 APBB1IP APOBEC3A APOL6 AQP9 ARHGAP15 ARHGAP25 ARHGAP26 ARHGAP30 ARHGAP45 ARHGAP9 ARHGEF1 ARL11 ARRB2 ARRDC5 ATG16L2 ATM BATF BCL11B BCL2A1 BIN2 BIRC6 BLK BLTP1 BNIP3L BOD1L1 BRWD3 BTN3A1 BTN3A3 C16orf54 C19orf38 C1orf162 C5AR1 C5AR2 C9orf72 CARD16 CARD8 CASP1 CASP4 CASP5 CASP8 CASS4 CCDC88B CD19 CD22 CD247 CD300A CD300LB CD300LF CD37 CD3G CD40 CD40LG CD48 CD53 CD70 CD79A CDA CDC42SE1 CEACAM3 CEACAM4 CEP350 CFLAR CFP CHST15 CLEC17A CLEC7A CNPY3 COP1 CORO1A COTL1 CPPED1 CR1 CREBRF CRLF3 CSF2RB CSF3R CSK CTSS CXCL1 CXCL8 CXCR1 CXCR2 CYBA CYLD CYTH4 DAPP1 DCAF12 DCUN1D3 DDX60L DEF6 DENND1C DENND3 DOCK11 DOCK8 DOK3 DPEP2 DPYD DTHD1 DUSP2 EFHD2 EIF4E3 EPB41 EVI2B FBXL5 FBXO7 FCER1G FCGR2A FCGR3A FCGR3B FCMR FCRLA FFAR2 FGD3 FGL2 FGR FLACC1 FLOT2 FMNL1 FNBP1 FOXO3 FPR1 FPR2 FRAT1 FUT7 FYB1 GBP2 GIMAP1 GIMAP4 GIMAP5 GIMAP7 GIMAP8 GK GK3 GLT1D1 GMIP GPCPD1 GPR174 GPR55 GPR65 GPSM3 GRK6 GSPT1 HCAR2 HCAR3 HCK HCLS1 HELB HERC3 HLA-B HLA-C HLA-E HRH4 HVCN1 HYCC2 ICAM1 ICAM3 IFITM2 IFNK IKZF1 IL12RB1 IL16 IL17RA IL18RAP IL1B IL2RG IL6R IL7R INSYN2B IRF1 IRF4 IRF5 ITGAL ITGAX ITK ITSN2 IVNS1ABP JAK2 JAML KAT6A KATNBL1 KCNA3 KCNRG KDM4C KDM7A KLRC4 KLRK1 LAPTM5 LCP2 LILRA1 LILRA2 LILRA5 LILRA6 LILRB2 LILRB3 LIMD2 LIMK2 LITAF LNPEP LRRC25 LRRK2 LSP1 LST1 LTA LY75 LYN LYST MAP3K1 MAP3K2 MAP3K3 MAP4K1 MARCHF8 MARF1 MBNL3 MBOAT7 MCTP2 MEFV MEGF9 MGAM MKRN1 MLKL MMP25 MNDA MOB3A MORC3 MS4A1 MSC MSRB1 MX2 MXD1 MXI1 MYD88 MYO1F N4BP2L2 NADK NAIP NAMPT NCF1 NCF2 NCF4 NFAM1 NHSL2 NIN NINJ1 NLRC4 NLRP12 NSD3 NSUN3 OAS2 OSCAR OSM PADI4 PARP8 PARP9 PARVB PAX5 PCNX1 PDE4B PELI1 PHF20L1 PIK3CD PIK3R5 PILRA PLCG2 PLEK PLXNC1 POU2AF1 PPP1R16B PPP1R18 PREX1 PRKCH PRMT2IP PROK2 PSD4 PSTPIP1 PTAFR PTGS2 PTPN6 PTPRC PTPRE PTPRJ PYCARD PYHIN1 R3HDM4 RAC2 RASA2 RASAL3 RASGRP4 RASSF2 RBL2 RC3H1 RESF1 RGS14 RGS18 RGS19 RHOG RICTOR RIN3 RIOK3 RIPOR2 RNASEL RNASET2 RNF149 RNF166 RNF213 RPS6KA1 S1PR4 SAMD3 SAMD9L SASH3 SAT1 SCAF11 SCLT1 SCML4 SECTM1 SELL SELPLG SEMA7A SETX SH2D3C SH3BP1 SHKBP1 SHOC1 SIGLEC10 SIGLEC14 SIGLEC7 SIGLEC9 SIPA1 SIRPB1 SIRPB2 SIT1 SLA SLAMF1 SLAMF6 SLC11A1 SLC12A6 SLC43A2 SLFN12L SMAP2 SMCHD1 SMG1 SNCA SNRK SOCS3 SORL1 SOS2 SP100 SP110 SPG11 SPI1 SPIB SPOPL SSH2 ST8SIA4 STAP1 STK10 STK38 STK4 STXBP2 TAGAP TBC1D10C TBXAS1 TCP11L2 TENT5C TET2 TGFB1 THEMIS THEMIS2 TIPE2 TLDC2 TLR1 TLR10 TLR2 TLR4 TLR7 TLR8 TMA7B TMC8 TMEM154 TMEM71 TNF TNFRSF10C TNFRSF13B TNFRSF13C TNFRSF1B TNFRSF8 TRAF1 TRAF3IP3 TRANK1 TRAT1 TREM1 TRIB1 TRIM22 TRIM38 TRIM58 TSPAN33 TXK TYROBP UBASH3A UBR2 USP15 USP3 USP34 UTRN VASP VNN2 VPS13C VPS8 VSIR WAS WASHC4 WDFY4 WIPF1 WNT10A XAF1 XPO6 XRN1 YOD1 YPEL3 ZBTB32 ZDHHC18 ZNF467 ZNF638

Column: 13059_2020_1990_MOESM1_ESM.xlsx-Table_S36-Unnamed_16
Caption: the CellAge genes (p < 0.05, Fisher’s exact test with BH correction) (Additional file **1**)  Excel file containing Supplementary Tables S1-S48
Genes (51): ACTN1 AMOTL2 ARSJ AXL CALD1 CALU CAV1 CAV2 CAVIN1 CAVIN3 CCN1 CCN2 CCND1 CD248 COL4A1 COL6A2 COPZ2 EFEMP2 EHD2 EMILIN1 EVA1B EXT1 FAM114A1 FKBP10 GPR176 GPX8 IGFBP6 ITGA5 LOXL1 LOXL2 MARVELD1 MRC2 MXRA8 MYO1C NTN4 P3H1 P3H3 PARVA PDLIM7 PLOD1 PXDN RRAS SCARF2 SELENOM SERPINE1 SERPINH1 SPOCD1 SYDE1 TGFB1I1 TSPAN4 VASN

Column: 13059_2020_1990_MOESM1_ESM.xlsx-Table_S36-Unnamed_17
Caption: the CellAge genes (p < 0.05, Fisher’s exact test with BH correction) (Additional file **1**)  Excel file containing Supplementary Tables S1-S48
Genes (65): ADGRF4 ALS2CL CAPNS2 CDH3 CERS3 COL17A1 DMKN DSC3 DSP FGFBP1 GJB3 GJB4 GJB5 GLTP GPR87 GRHL3 IFFO2 IL20RB IL36RN IRF6 ITGB4 IVL JUP KLC3 KLK10 KLK11 KLK7 KLK8 KRT14 KRT5 KRT6A KRTDAP LAMA3 LAMB3 LAMC2 LCE1B LCE1C LYPD3 LYPD5 MAP3K6 NECTIN1 NECTIN4 NIPAL4 OVOL1 PERP PGLYRP3 PKP1 PPP1R13L RNF39 SACK1C SBSN SDC1 SDR9C7 SERPINB5 SERPINB7 SFN SPRR1A SPRR1B SULT2B1 TACSTD2 TMEM40 TNS4 TP63 TRIM29 ZNF750

Column: 13059_2020_1990_MOESM1_ESM.xlsx-Table_S36-Unnamed_18
Caption: the CellAge genes (p < 0.05, Fisher’s exact test with BH correction) (Additional file **1**)  Excel file containing Supplementary Tables S1-S48
Genes (11): ADGRG2 CRLF1 E2F1 HDAC4 HIC1 NELFB NUTM2D PROSER2 RBMXL2 SLC35F3 ZNF804B

Column: 13059_2020_1990_MOESM1_ESM.xlsx-Table_S38-Unnamed_1
Caption: the CellAge genes (p < 0.05, Fisher’s exact test with BH correction) (Additional file **1**)  Excel file containing Supplementary Tables S1-S48
Genes (16): ARHGAP25 ARHGAP30 ATM BIN2 DOCK8 GMIP PIK3CD R3HDM4 RC3H1 RIPOR2 SASH3 SETX STK10 TRAF3IP3 UBR2 USP34

Column: 13059_2020_1990_MOESM1_ESM.xlsx-Table_S41-Table_S41_RNA-seq_GeneFriends_inhibitor_candidates
Caption: the CellAge genes (p < 0.05, Fisher’s exact test with BH correction) (Additional file **1**)  Excel file containing Supplementary Tables S1-S48
Genes (846): AAGAB AAR2 AARS1 ABCB10 ABCE1 ABCF2 ABT1 ACAT2 ACP1 ACTL6A ACTR6 ADK ADNP ADNP2 ADSS2 AGGF1 AIMP1 AIMP2 AIRIM ALDH18A1 ALG2 ALYREF AMMECR1 AMMECR1L ANAPC5 ANKIB1 ANKRD27 ANKRD52 AP1G1 AP3M1 APEX2 ARHGAP11A ARHGAP19 ARK2N ARL5A ARL5B ARL6IP1 ARL6IP6 ARNT ARPC1A ARV1 ASB7 ASF1B ASH2L ASNS ASPM ATAD1 ATF1 ATF6 ATIC ATP13A3 ATP1B3 ATP2C1 ATXN10 ATXN2L AURKB AZIN1 BCAT1 BCCIP BCL2L12 BLMH BLOC1S5 BMS1 BORA BRCA1 BRIX1 BTG3 BUB1 BUD23 C10orf88 C1QBP C4orf46 C5orf15 C8orf33 C9orf40 CACYBP CAND1 CAPRIN1 CBFB CBLL1 CCAR2 CCDC47 CCDC51 CCDC86 CCNA2 CCNB1IP1 CCNC CCNF CCNG1 CCNK CCP110 CCT2 CCT3 CCT4 CCT5 CCT6A CCT7 CCT8 CD2AP CDC123 CDC23 CDC25A CDC25C CDC45 CDC6 CDC7 CDCA3 CDCA4 CDCA5 CDCA7 CDCA7L CDCA8 CDK1 CDK2 CDK4 CDKN3 CDR2 CDT1 CDV3 CELF1 CENPF CENPH CENPL CENPN CENPO CENPQ CENPV CEP20 CEP55 CEP57 CETN2 CFAP97 CHAF1B CHAMP1 CHD1L CHMP5 CIP2A CKAP2 CLTC CNIH1 CNOT1 CNOT10 COPB1 COPS2 COPS3 COX15 CPSF3 CPSF6 CSE1L CSNK1A1 CSNK1G3 CSNK2A1 CSNK2A2 CSTF2 CSTF2T CTNNBL1 CTPS2 CTR9 DAP3 DARS1 DARS2 DAXX DBF4 DCAF13 DCAF17 DCLRE1B DCTD DCTN5 DCTPP1 DDI2 DDIAS DDX1 DDX21 DDX23 DDX39A DDX3X DDX55 DEK DENR DEPDC1 DEPDC1B DESI2 DHFR DHX15 DHX29 DHX33 DHX40 DHX9 DIAPH3 DIMT1 DNAAF5 DNAJA2 DNAJA3 DNAJB11 DNAJC10 DNAJC14 DNAJC7 DNAJC8 DNTTIP2 DONSON DPM1 DR1 DSCC1 DSN1 DUT E2F3 E2F7 EBNA1BP2 ECT2 EDC3 EFTUD2 EIF2B1 EIF3A EIF3H EIF3M EIF4G2 ELAC2 ELAVL1 ELK1 ELMOD2 ELOA ELP1 ELP4 ENAH EPRS1 ERGIC2 ERI1 ESPL1 ETF1 EXO1 EXOC2 EXOC5 EXOSC10 EXOSC2 EZH2 FAF1 FAF2 FANCD2 FANCE FANCG FANCI FBXL3 FBXO22 FBXO5 FEN1 FERRY3 FOXK2 FOXM1 FTSJ1 FUBP1 FUBP3 FXN G3BP1 GABPA GAPVD1 GARS1 GART GCC1 GCN1 GDI2 GEMIN4 GFM1 GINS4 GLE1 GLMN GLOD4 GLRX3 GMNN GMPS GNAI3 GNPAT GOPC GORASP2 GPATCH11 GPATCH8 GPBP1 GPI GPN3 GRSF1 GRWD1 GTF2E1 GTF2H1 GTF2H3 GTF3C2 GTF3C3 GTF3C4 GTPBP3 GTPBP4 GUF1 GXYLT1 H2AX H2AZ2 HACD3 HAT1 HAUS1 HAUS2 HCFC1 HDAC1 HDAC2 HDAC3 HDGFL2 HEATR1 HMG20A HMGB2 HMGN1 HMGN4 HMMR HNRNPA0 HNRNPAB HNRNPC HNRNPF HNRNPH2 HNRNPL HNRNPLL HNRNPM HNRNPR HNRNPU HNRNPUL1 HPS3 HSF2 HSPA13 HSPA14 HSPA9 HSPD1 HYCC1 IARS2 IFT52 ILF2 ILF3 IMMT IMPDH2 INCENP INTS13 INTS14 INTS7 IPO11 IPO5 IPO9 IQCB1 IREB2 JADE3 JOSD1 JTB KARS1 KDM1A KDM3B KDM4A KEAP1 KHDRBS1 KHSRP KIF11 KIF14 KIF20A KIF22 KIF23 KIF2C KIFC1 KLHL12 KLHL9 KMT5A KPNA2 KPNA3 KPNB1 KRAS KTN1 L2HGDH LARP1 LARP4 LARS1 LARS2 LAS1L LBR LEO1 LIN9 LMBR1 LMNB1 LMNB2 LRPPRC LRRC40 LRRC59 LSM2 LSM8 LTAP1 LTV1 LYAR LYPLA1 MAP3K7 MAPK1IP1L MAPK6 MAPRE1 MARS2 MASTL MATR3 MCM10 MCM2 MCM3 MCM4 MCM5 MCM6 MCM7 MCMBP MCPH1 MCRS1 MDC1 MED1 MED14 MED28 METAP2 METTL13 METTL16 MINPP1 MIS12 MIS18BP1 MKI67 MLH1 MMADHC MOSPD1 MRPL19 MRPL3 MRPL37 MRPL49 MRPL9 MRPS27 MRPS35 MSH2 MSH6 MTA2 MTFMT MTHFD1 MTHFD1L MTHFD2 MTMR2 MTREX MTX2 MYBL2 MZT1 N4BP2 NAA50 NAE1 NANP NAP1L1 NASP NCAPD2 NCAPD3 NCAPG NCAPG2 NCBP2 NDC1 NDC80 NDUFAF7 NEK2 NEMP1 NETO2 NHLRC2 NHP2 NIF3L1 NIP7 NIPA2 NMD3 NOA1 NOB1 NOL10 NOL8 NONO NOP2 NOP58 NPM1 NRAS NSUN2 NUDCD1 NUDT15 NUDT21 NUP107 NUP153 NUP160 NUP205 NUP210 NUP50 NUP54 NUP58 NUP88 NUP93 NUS1 NUSAP1 NUTF2 NXT2 OIP5 OLA1 OPA1 ORC1 ORC2 ORC4 ORC6 OXSR1 PAICS PARG PARPBP PBK PDCD2 PDCD6IP PDE12 PDIA6 PDS5A PGM2 PHB2 PHF5A PHF6 PHTF1 PIGA PIK3R4 PIP5K1A PKMYT1 PLAA PLK4 PLRG1 PM20D2 PMPCB PNO1 PNRC2 POFUT1 POLA2 POLD1 POLDIP3 POLE2 POLR2B POLR2C POLR2D POLR3C PPA2 PPAT PPIG PPIH PPIL1 PPM1G PPP1CC PPP1R8 PPP2CA PPP2R3C PPP2R5D PPP2R5E PPP4R2 PPP4R3A PRELID3B PRIM1 PRKAB1 PRMT1 PRMT3 PRPF31 PRPF4 PRPS1 PRPS2 PRPSAP1 PRPSAP2 PSMA3 PSMA7 PSMB2 PSMB7 PSMC4 PSMD1 PSMD13 PSMD14 PTDSS1 PTPN9 PUM1 PUS7 QRICH1 QSOX2 RAB3GAP2 RAB9A RABEP1 RAD17 RAD18 RAD21 RAD23B RAD51AP1 RAD54L RAMACL RAN RB1 RBM14 RBM22 RBM27 RBM28 RBM3 RBMXL1 RCC1 RCC2 RCL1 RCOR1 RECQL REPS1 RFC1 RFC2 RFC3 RFC4 RFC5 RFESD RFWD3 RFX7 RINT1 RMI1 RNF138 RNF26 RNGTT RPAP3 RPF1 RPP30 RPRD1A RPRD1B RRM1 RRM2 RRN3 RRP1B RRS1 RSL24D1 RSPRY1 RTCA RUMY1 RUMY2 RUMY4 RUVBL2 SACK1D SART3 SCAF4 SCML2 SDE2 SEC23B SEC24A SEH1L SENP1 SENP2 SERBP1 SESN2 SET SF1 SF3B3 SF3B4 SFPQ SFXN1 SHCBP1 SHMT2 SIKE1 SINHCAF SIRT1 SKA1 SKA2 SKA3 SLBP SLC16A1 SLC25A32 SLC25A36 SLC25A5 SLC30A5 SLC30A6 SLC39A1 SLC3A2 SLC71A1 SLC71A2 SMARCA5 SMARCAD1 SMARCB1 SMARCD1 SMC2 SMC5 SMG8 SMIM15 SMPD4 SNAPC1 SNRNP200 SNRNP25 SNRPA SNRPB2 SNRPD3 SNW1 SNX6 SOCS4 SON SPAG5 SPATS2 SPC25 SPIN4 SPRED2 SPRTN SQLE SREK1IP1 SRP54 SRSF1 SRSF10 SRSF2 SRSF9 STIL STIP1 STRAP STT3B STYX SUCO SUPT16H SUV39H1 SUV39H2 SUZ12 TAB2 TAF5L TARS2 TBP TCF3 TCP1 TEX10 TEX261 TEX30 TFAM TFCP2 TFDP1 TFDP2 TGIF2 TGS1 THOC7 TIAL1 TIMELESS TIMM17A TIMM9 TIMMDC1 TIPRL TM9SF3 TMCO1 TMEM109 TMEM14C TMEM167A TMPO TMX1 TNKS2 TOMM22 TOMM34 TOMM40 TOMM70 TOP2A TOP2B TOPBP1 TOR1A TP53 TP53BP2 TPX2 TRA2B TRAP1 TRIM28 TRIT1 TSR1 TTC27 TTF1 TTF2 TTI1 TUBB TUBB4B TUBG1 TXLNG TXNDC12 TYMS TYW3 U2SURP UAP1 UBA2 UBE2A UBE2E1 UBE2I UBE2Q1 UBE2V2 UBE2Z UBE3A UBE3C UBP1 UBQLN1 UBR7 UBTD2 UBXN2A UBXN7 UCHL5 UFD1 UGGT1 UHMK1 UNC119B URI1 USP1 USP10 USP14 USP16 USP38 USP39 USP7 USP9X UTP14C UTP15 UTP18 UTP20 VANGL1 VCP VIRMA VPS35 VRK1 WAC WAPL WASHC5 WBP11 WDHD1 WDR3 WDR33 WDR36 WDR43 WDR5 WDR75 WDR76 WDR82 WDR89 XPO1 XPO5 XPOT XRCC5 XRCC6 YARS1 YEATS2 YIPF5 YME1L1 YTHDF3 YWHAQ YY1 ZBED4 ZBTB11 ZBTB21 ZBTB33 ZC3H15 ZCCHC10 ZCCHC8 ZFAND1 ZFP91 ZMPSTE24 ZMYM1 ZMYM4 ZNF138 ZNF146 ZNF317 ZNF367 ZNF92 ZPR1 ZUP1 ZW10 ZWILCH ZWINT ZZZ3

Column: 13059_2020_1990_MOESM1_ESM.xlsx-Table_S41-Unnamed_1
Caption: the CellAge genes (p < 0.05, Fisher’s exact test with BH correction) (Additional file **1**)  Excel file containing Supplementary Tables S1-S48
Genes (845): AAGAB AAR2 AARS1 ABCB10 ABCE1 ABCF2 ABT1 ACAT2 ACP1 ACTL6A ACTR6 ADK ADNP ADNP2 ADSS2 AGGF1 AIMP1 AIMP2 AIRIM ALDH18A1 ALG2 ALYREF AMMECR1 AMMECR1L ANAPC5 ANKIB1 ANKRD27 ANKRD52 AP1G1 AP3M1 APEX2 ARHGAP11A ARHGAP19 ARK2N ARL5A ARL5B ARL6IP1 ARL6IP6 ARNT ARPC1A ARV1 ASB7 ASF1B ASH2L ASNS ASPM ATAD1 ATF1 ATF6 ATIC ATP13A3 ATP1B3 ATP2C1 ATXN10 ATXN2L AURKB AZIN1 BCAT1 BCCIP BCL2L12 BLMH BLOC1S5 BMS1 BORA BRCA1 BRIX1 BTG3 BUB1 BUD23 C10orf88 C1QBP C4orf46 C5orf15 C8orf33 C9orf40 CACYBP CAND1 CAPRIN1 CBFB CBLL1 CCAR2 CCDC47 CCDC51 CCDC86 CCNA2 CCNB1IP1 CCNC CCNF CCNG1 CCNK CCP110 CCT2 CCT3 CCT4 CCT5 CCT6A CCT7 CCT8 CD2AP CDC123 CDC23 CDC25A CDC25C CDC45 CDC6 CDC7 CDCA3 CDCA4 CDCA5 CDCA7 CDCA7L CDCA8 CDK1 CDK2 CDK4 CDKN3 CDR2 CDT1 CDV3 CELF1 CENPF CENPH CENPL CENPN CENPO CENPQ CENPV CEP20 CEP55 CEP57 CETN2 CFAP97 CHAF1B CHAMP1 CHD1L CHMP5 CIP2A CKAP2 CLTC CNIH1 CNOT1 CNOT10 COPB1 COPS2 COPS3 COX15 CPSF3 CPSF6 CSE1L CSNK1A1 CSNK1G3 CSNK2A1 CSNK2A2 CSTF2 CSTF2T CTNNBL1 CTPS2 CTR9 DAP3 DARS1 DARS2 DAXX DBF4 DCAF13 DCAF17 DCLRE1B DCTD DCTN5 DCTPP1 DDI2 DDIAS DDX1 DDX21 DDX23 DDX39A DDX3X DDX52 DDX55 DEK DENR DEPDC1 DEPDC1B DESI2 DHFR DHX15 DHX29 DHX33 DHX40 DHX9 DIAPH3 DIMT1 DNAAF5 DNAJA2 DNAJA3 DNAJB11 DNAJC10 DNAJC14 DNAJC7 DNAJC8 DNTTIP2 DONSON DPM1 DR1 DSCC1 DSN1 DUT E2F3 E2F7 EBNA1BP2 ECT2 EDC3 EFTUD2 EIF2B1 EIF3A EIF3H EIF3M EIF4G2 ELAC2 ELAVL1 ELK1 ELMOD2 ELOA ELP1 ELP4 ENAH EPRS1 ERGIC2 ERI1 ESPL1 ETF1 EXO1 EXOC2 EXOC5 EXOSC10 EXOSC2 EZH2 FAF1 FAF2 FANCD2 FANCE FANCG FANCI FBXL3 FBXO22 FBXO5 FEN1 FERRY3 FOXK2 FOXM1 FTSJ1 FUBP1 FUBP3 FXN G3BP1 GABPA GAPVD1 GART GCC1 GCN1 GDI2 GEMIN4 GFM1 GINS4 GLE1 GLMN GLOD4 GLRX3 GMNN GMPS GNAI3 GNPAT GOPC GORASP2 GPATCH11 GPATCH8 GPBP1 GPI GPN3 GRSF1 GRWD1 GTF2E1 GTF2H1 GTF2H3 GTF3C2 GTF3C3 GTF3C4 GTPBP3 GTPBP4 GUF1 GXYLT1 H2AX H2AZ2 HACD3 HAT1 HAUS1 HAUS2 HCFC1 HDAC1 HDAC2 HDAC3 HDGFL2 HEATR1 HMG20A HMGB2 HMGN1 HMGN4 HMMR HNRNPA0 HNRNPAB HNRNPC HNRNPF HNRNPH2 HNRNPL HNRNPLL HNRNPM HNRNPR HNRNPU HNRNPUL1 HPS3 HSF2 HSPA13 HSPA14 HSPA9 HSPD1 HYCC1 IARS2 IFT52 ILF2 ILF3 IMMT IMPDH2 INCENP INTS13 INTS14 INTS7 IPO11 IPO5 IPO9 IQCB1 IREB2 JADE3 JOSD1 JTB KARS1 KDM1A KDM3B KDM4A KEAP1 KHDRBS1 KHSRP KIF11 KIF14 KIF20A KIF22 KIF23 KIF2C KIFC1 KLHL12 KLHL9 KMT5A KPNA2 KPNA3 KPNB1 KRAS KTN1 L2HGDH LARP1 LARP4 LARS1 LARS2 LAS1L LBR LEO1 LIN9 LMBR1 LMNB1 LMNB2 LRPPRC LRRC40 LRRC59 LSM2 LTAP1 LTV1 LYAR LYPLA1 MAP3K7 MAPK1IP1L MAPK6 MAPRE1 MARS2 MASTL MATR3 MCM10 MCM2 MCM3 MCM4 MCM5 MCM6 MCM7 MCMBP MCPH1 MCRS1 MDC1 MED1 MED14 MED28 METAP2 METTL13 METTL16 MINPP1 MIS12 MIS18BP1 MKI67 MLH1 MMADHC MOSPD1 MRPL19 MRPL3 MRPL37 MRPL49 MRPL9 MRPS27 MRPS35 MSH2 MSH6 MTA2 MTFMT MTHFD1 MTHFD1L MTHFD2 MTMR2 MTREX MTX2 MYBL2 MZT1 N4BP2 NAA38 NAA50 NAE1 NANP NAP1L1 NASP NCAPD2 NCAPD3 NCAPG NCAPG2 NCBP2 NDC1 NDC80 NDUFAF7 NEK2 NEMP1 NETO2 NHLRC2 NHP2 NIF3L1 NIP7 NIPA2 NMD3 NOA1 NOB1 NOL10 NOL8 NONO NOP2 NOP58 NPM1 NRAS NSUN2 NUDCD1 NUDT15 NUDT21 NUP107 NUP153 NUP160 NUP205 NUP210 NUP50 NUP54 NUP58 NUP88 NUP93 NUS1 NUSAP1 NUTF2 NXT2 OIP5 OLA1 OPA1 ORC1 ORC2 ORC4 ORC6 OXSR1 PAICS PARG PARPBP PBK PDCD2 PDCD6IP PDE12 PDIA6 PDS5A PGM2 PHB2 PHF5A PHF6 PHTF1 PIGA PIK3R4 PIP5K1A PKMYT1 PLAA PLK4 PLRG1 PM20D2 PMPCB PNO1 PNRC2 POFUT1 POLA2 POLD1 POLDIP3 POLE2 POLR2B POLR2C POLR2D POLR3C PPA2 PPAT PPIG PPIH PPIL1 PPM1G PPP1CC PPP1R8 PPP2CA PPP2R3C PPP2R5D PPP2R5E PPP4R2 PPP4R3A PRELID3B PRIM1 PRKAB1 PRMT1 PRMT3 PRPF31 PRPF4 PRPS1 PRPS2 PRPSAP1 PRPSAP2 PSMA3 PSMA7 PSMB2 PSMB7 PSMC4 PSMD1 PSMD13 PSMD14 PTDSS1 PTPN9 PUM1 PUS7 QRICH1 QSOX2 RAB9A RABEP1 RAD17 RAD18 RAD21 RAD23B RAD51AP1 RAD54L RAN RB1 RBM14 RBM22 RBM27 RBM28 RBM3 RBM8A RBMXL1 RCC1 RCC2 RCL1 RCOR1 RECQL REPS1 RFC1 RFC2 RFC3 RFC4 RFC5 RFESD RFWD3 RFX7 RINT1 RMI1 RNF138 RNF26 RNGTT RPAP3 RPF1 RPP30 RPRD1A RPRD1B RRM1 RRM2 RRN3 RRP1B RRS1 RSL24D1 RSPRY1 RTCA RUMY1 RUMY2 RUMY4 RUVBL2 SACK1D SART3 SCAF4 SCML2 SDE2 SEC23B SEC24A SEH1L SENP1 SENP2 SERBP1 SESN2 SET SF1 SF3B3 SF3B4 SFPQ SFXN1 SHCBP1 SHMT2 SIKE1 SINHCAF SIRT1 SKA1 SKA2 SKA3 SLBP SLC16A1 SLC25A32 SLC25A36 SLC25A5 SLC30A5 SLC30A6 SLC39A1 SLC3A2 SLC71A1 SLC71A2 SMARCA5 SMARCAD1 SMARCB1 SMARCD1 SMC2 SMC5 SMG8 SMIM15 SMPD4 SNAPC1 SNRNP200 SNRNP25 SNRPA SNRPB2 SNRPD3 SNW1 SNX6 SOCS4 SON SPAG5 SPATS2 SPC25 SPIN4 SPRED2 SPRTN SQLE SREK1IP1 SRP54 SRSF1 SRSF10 SRSF2 SRSF9 STIL STIP1 STRAP STT3B STYX SUCO SUPT16H SUV39H1 SUV39H2 SUZ12 TAB2 TAF5L TARS2 TBP TCF3 TCP1 TEX10 TEX261 TEX30 TFAM TFCP2 TFDP1 TFDP2 TGIF2 TGS1 THOC7 TIAL1 TIMELESS TIMM17A TIMM9 TIMMDC1 TIPRL TM9SF3 TMCO1 TMEM109 TMEM14C TMEM167A TMPO TMX1 TNKS2 TOMM22 TOMM34 TOMM40 TOMM70 TOP2A TOP2B TOPBP1 TOR1A TP53 TP53BP2 TPX2 TRA2B TRAP1 TRIM28 TRIT1 TSR1 TTC27 TTF1 TTF2 TTI1 TUBB TUBB4B TUBG1 TXLNG TXNDC12 TYMS TYW3 U2SURP UAP1 UBA2 UBE2A UBE2E1 UBE2I UBE2Q1 UBE2V2 UBE2Z UBE3A UBE3C UBP1 UBQLN1 UBR7 UBTD2 UBXN2A UBXN7 UCHL5 UFD1 UGGT1 UHMK1 UNC119B URI1 USP1 USP10 USP14 USP16 USP38 USP39 USP7 USP9X UTP14C UTP15 UTP18 UTP20 VANGL1 VCP VIRMA VPS35 VRK1 WAC WAPL WASHC5 WBP11 WDHD1 WDR3 WDR33 WDR36 WDR43 WDR5 WDR75 WDR76 WDR82 WDR89 XPO1 XPO5 XPOT XRCC5 XRCC6 YARS1 YEATS2 YIPF5 YME1L1 YTHDF3 YWHAQ YY1 ZBED4 ZBTB11 ZBTB21 ZBTB33 ZC3H15 ZCCHC10 ZCCHC8 ZFAND1 ZFP91 ZMPSTE24 ZMYM1 ZMYM4 ZNF138 ZNF146 ZNF317 ZNF367 ZNF92 ZPR1 ZUP1 ZW10 ZWILCH ZWINT ZZZ3

Column: 13059_2020_1990_MOESM1_ESM.xlsx-Table_S41-Unnamed_11
Caption: the CellAge genes (p < 0.05, Fisher’s exact test with BH correction) (Additional file **1**)  Excel file containing Supplementary Tables S1-S48
Genes (119): ACLY AKR1B1 ASPH ATF7IP ATM AURKA BAG3 BCL6 BLVRA BMI1 BRCA1 BTG3 CBX7 CBX8 CDK1 CDK2AP1 CDK4 CDK6 CENPA CIP2A CSNK1A1 CSNK2A1 CTNNAL1 DEK DGCR8 DHX9 DLX2 DPY30 DUSP16 DUSP3 ENDOG EPHA3 EZH2 FOS FOXM1 FOXO3 FXR1 G6PD GAPDH GLB1 HDAC4 HIVEP1 HJURP HMGB1 HSPA5 HSPB2 ID1 IGFBP6 KCNJ12 KDM5B KL LATS1 LGALS3 LIMA1 MAD2L1 MAGEA2 MAGOH MAGOHB MAP2K3 MAP4K1 MCL1 MDH1 MECP2 MMP9 MYC MYLK NANOG NEK1 NEK6 NFE2L2 NTN4 P3H1 PATZ1 POT1 PPM1B PPM1D PRMT6 PRPF19 PSMB5 PSMD14 RAD21 RBP2 RBX1 RSL1D1 RUVBL2 SELENOH SENP1 SENP2 SENP7 SGK1 SIRT1 SIRT6 SIX1 SLC16A7 SMARCA4 SMG1 SNAI1 SOD1 SRC SUPT5H TACC3 TBX2 TERF2 TERT TFDP1 TMSB4X TNFSF13 TPR TRPM8 TXN USP1 VEGFA WNT2 WRN WT1 WWP1 YAP1 ZMAT3 ZNF148
